Gene lists read by software from the paper's tables and supplementary files (Rummagene). Names were converted to human gene symbols, whatever the organism studied; row order is not kept.

Genes (6): C2, C3, C4A, C5, C6, C7
Column: v1.xml-Table_1-Sample

Paper: PMC13628578
